Paper: PMC7131892 (part 97 of 222)
Gene lists read by software from the paper's tables and supplementary files (Rummagene). Names were converted to human gene symbols, whatever the organism studied; row order is not kept.

Column: NIHMS1554664-supplement-Sup_DataSet_4.xlsx-GO_BD_AB-Unnamed_39
Genes (152): ACADS, ACSL1, ADCYAP1R1, AKAP5, APOE, AREG, ASPM, ATP5F1B, ATP6V0D1, ATXN7L3, AVL9, BIN3, BTBD9, CAPRIN1, CCNT1, CD59, CDIP1, CHRNG, CLSPN, CNTN6, COMT, COPA, CPSF6, CROCC, CRTAC1, CXADR, CYP2E1, DCLK3, DDX27, DIAPH1, DNM1L, DRG1, DUSP16, EDC3, EDN1, EGF, ELAVL1, ENG, FARS2, FCGR1A, FOXO1, GHRL, GJA1, GPC1, GSR, HDAC4, HIF1A, HSPE1, HTR3B, IDE, IDH1, IFT140, INS, IST1, JUP, KCNMB4, KCTD17, KIF2A, KLHL26, KMT2D, LAMP3, LEO1, LILRB2, LOXL2, LRIG2, LRRC8E, LUC7L2, MAML3, MAPT, MBD2, MDM2, MEF2A, MEN1, MOV10, MTHFD1, MUC1, MYH9, MYLK, NEBL, NEFH, NFS1, NGFR, NLGN1, NR1H3, NUP107, OSBPL3, P2RX6, PANX1, PARN, PATL2, PIK3C3, PLA2G7, PLCZ1, PPP1R9A, PRKACA, PRKAR1A, PRKAR1B, PRKCZ, PRMT2, PRUNE1, PSMD14, PTPRH, PUM2, RAB43, RAPGEF2, RARS2, RDH11, RDH12, RIMS1, RIMS4, RPS6KA5, RTF1, SCFD1, SEPHS1, SEZ6L, SIX1, SLC17A8, SLC25A3, SLC2A1, SMTN, SMYD2, SOD1, SORBS1, SORT1, SREBF1, SRF, SRPK2, STUB1, STX1A, SWSAP1, SYNCRIP, SYNDIG1, TBC1D1, TBL3, TBR1, TCN1, TGFA, TGFB1I1, TIAM2, TLR2, TNFRSF1A, TNNT1, TOPAZ1, TP63, TRIM32, TRPV4, UBASH3B, UBN1, VTI1A, YKT6, ZDHHC17, ZMYM2

Column: NIHMS1554664-supplement-Sup_DataSet_4.xlsx-GO_BD_AB-Unnamed_40
Genes (152): ABHD17B, ACADVL, ACO1, ACTN1, ADNP, ANKRD53, ANXA1, AOC3, APOA2, APOBEC1, AQP1, ARHGAP28, ASPM, ATP12A, BAG2, BBS4, BFAR, BLOC1S5, BNIP3, CASP6, CATSPER1, CBFB, CBLN1, CBY1, CDC45, CDKN2D, CEACAM1, CHAC2, CHORDC1, CHRNA2, CHRNA3, CLTC, CLU, CNOT1, COX5B, CREM, CTSC, DENND1B, DGKQ, DHX36, DNAJB6, EFHC1, EFNB2, GAP43, GATA3, GGH, GJA1, GJB2, GMPR2, GNAO1, GOSR2, GRIK4, GRIN3A, GTF2B, H3C13, HMGCR, HRH2, HSPA9, HSPD1, HTRA2, IFT80, IL17RB, IL2, IMPA2, INCENP, INPP5K, IPO5, ITGB1, KBTBD2, KCND2, KIF20A, L3MBTL1, LBX1, LRRC8C, MAP1LC3A, MAP2K4, MAPK6, MDGA1, MEF2C, MEGF11, MET, MPV17L, MTFR1, MTRR, MYBPC1, MYH7B, MYH9, MYO5A, MYOCD, NFATC3, NFE2, NGEF, NGFR, NOC4L, NTSR1, P2RX6, PAN2, PARS2, PFN4, PGAP1, PGM5, PIWIL4, PLA2R1, PLXNB1, PMM1, PPP1R1B, PRDX1, PRKCA, PRKCD, PTGS2, PTPN6, PTPRO, RAPGEF3, RARS2, RBM14, RBPMS, RBX1, RC3H1, RELA, RGS1, RHOA, RNF4, RPS3A, SCAMP1, SCRIB, SEMA7A, SET, SETDB2, SLC25A18, SLC8A3, SLC9C2, SMO, SNAP23, SPARC, SPTB, SUMO2, SV2A, SYNCRIP, SYNJ2, SYT4, TDRD9, TGOLN2, THBS1, TIGAR, TNFRSF1B, TP63, TTYH3, UIMC1, UQCRC2, YBEY, YKT6, YWHAB

Column: NIHMS1554664-supplement-Sup_DataSet_4.xlsx-GO_BD_AB-Unnamed_41
Genes (145): ABAT, ABCB11, ACY3, ADAR, AGO3, AKT1, ANK3, ANKZF1, ANPEP, ARFGEF1, ARL6, ASB2, ASCL1, ATG5, AURKA, AVPR1A, BBC3, BIK, BLOC1S2, BMP4, BRD1, CALM3, CAMKK2, CBL, CDC7, CEACAM1, CENPL, CNGA1, COPB2, COPZ1, CRK, CTSD, DAND5, DBN1, DHRS4, DNAJA3, DOK5, DPP3, DPYSL2, DRAM2, DRD3, DUSP26, ENC1, EPO, ERBB2, ERLIN2, EXOC1, EZH2, FANCM, FDX1, FGD6, FGF10, FGF20, FGF8, FLCN, GDF9, GMIP, GNAS, GNB4, GPM6A, GRIN2B, GSK3B, HCRTR1, HOXD10, HRH2, HSPB1, IFT80, IL6R, ILF2, INTS13, IREB2, ITPKB, KLF10, LIMS2, LMTK2, LRRC8D, LSM6, MAFK, MAPK1, MARS1, MDGA2, MRPS27, MTSS2, MUC1, MYH10, MYL6B, MYLK2, MYO3B, NAT8, NIBAN2, NME3, NOX3, NPY2R, NQO2, NRP1, NTN1, OGG1, OVGP1, P2RX5, PARS2, PDE4D, PEX7, PHLPP1, PIAS1, PIGN, PIK3R1, PKN2, PLG, PNRC1, PRKCZ, PTGS2, PWP2, RAB11FIP2, RAD23A, RAE1, RC3H1, RNASEL, RNF6, RPF2, RTF1, SAR1B, SCN2A, SDHC, SETD2, SETD7, SHISA6, SIRT1, SIRT2, SLC46A1, SLC6A4, SMAD7, SNCA, SNTA1, SOX9, STAG3, STK38, TBC1D13, TCOF1, TOB1, TP53INP2, TP63, UCHL5, UVSSA, YBX1, ZSCAN2

Column: NIHMS1554664-supplement-Sup_DataSet_4.xlsx-GO_BD_AB-Unnamed_42
Genes (144): ACTB, ACTN2, AGXT, AIMP1, ANKRD1, ANXA1, APC, ASPH, ATP6V1A, AXIN1, BCHE, BRD1, BRD4, BUD23, C1QTNF2, CA7, CCK, CD59, CDC34, CDC42, CDK5, CELF4, CFAP418, CITED2, CPEB4, CRHBP, CSF3, CTNNA2, CYP19A1, DCAF11, DHRS9, DNAH1, DNM1L, DNM3, DNMT3B, DPEP3, DUSP22, EFNA2, EFR3B, ENO1, EPB41L2, ESPN, F3, FAF1, FARP1, FASTKD4, FGF12, FGF21, FGF6, FOXA1, FOXN4, GABRA2, GFER, GHSR, GLMN, GMFG, GNAT3, GNB1, GOLPH3, GOSR1, GPAA1, GRIA1, GSK3B, GSTM1, GSTO1, H1-7, HARS1, HDAC7, HENMT1, HMOX1, HOMER2, HYAL2, IL34, IL6R, KARS1, MARK2, MREG, MT3, MTFR2, MUC1, MYL7, MYO9A, NAA60, NCOA6, NDEL1, NME4, NMS, NRGN, OPA1, OPRL1, P2RX5, PALS1, PCBP3, PEX10, PRDM5, PRG3, PRKCD, PTH1R, RAB3B, RAB3GAP1, RGS1, RHOA, RNASE1, RNF31, ROCK2, RPAIN, SCARB1, SCN7A, SETX, SFPQ, SLC25A1, SLC39A12, SLK, SMAD4, SNCA, SNRPD1, SNTA1, SPEF1, SRF, STAP1, STK24, STK31, STK38, STX1B, TAF13, TBC1D12, TBC1D22B, TBC1D4, TBCC, TDG, TIAM1, TIRAP, TM7SF2, TMED2, TNFSF14, TOB1, TRIM36, TSSK6, VIP, VPS35, VTI1B, WTIP, YES1, YIF1B

Column: NIHMS1554664-supplement-Sup_DataSet_4.xlsx-GO_BD_AB-Unnamed_43
Genes (140): ACACB, ACSBG1, AGRN, ARHGEF4, ARL6IP1, ASPM, BNIP1, BRAF, C1QBP, CALM1, CASR, CD2BP2, CD300LG, CDH3, CENPK, CHERP, CLIC4, CSGALNACT1, CYB5R3, DNAH6, DNM1L, DNM2, DRD4, EBNA1BP2, EEA1, EFNA3, EHD1, ELOB, ENAH, EPB41L3, EZR, FCHO2, FERMT2, FNDC5, FRK, FTO, GGPS1, GGTLC1, GNA11, GNAS, GOSR2, GRB2, GRIA1, GRID2, GSK3A, GSTM3, HADHA, HAX1, HCN4, HDAC4, HMGCR, HMGN2, HSPA2, INHBA, ITPKA, KCNIP3, KCTD13, KCTD17, KDM2B, KIF2A, KMT2D, LCAT, LY96, MAPK3, MAPRE1, MARS1, MCM5, MDH2, MIF, MNX1, MTMR2, MTRFR, NPS, OLFM2, OXR1, PAK1, PDIA2, PDLIM1, PDXK, PGAP1, PLEKHA1, POLR2H, POR, PPEF2, PPIP5K2, PPP2CA, PRDM16, PRKAG1, PRKCQ, PTGS2, PURA, PVR, QARS1, RAB32, RAD18, RASGRP2, RDH16, RGS17, RHOA, RHOC, RORB, RPL13A, S100A12, SETD1B, SH3BP5, SLC19A1, SLC25A12, SLC2A8, SLC8A3, SLTM, SMAD7, SMARCC2, SMYD2, SNAP29, SPCS1, SPCS2, SPTBN4, SSH1, STAR, STATH, STOX1, SUMO2, SUN2, SYT10, TCF3, THAP1, THRA, TIPRL, TNR, TP73, TPM2, TRPC4AP, TRPV1, TXK, UPF2, VEGFA, YBX1, YIF1A, ZMYND8, ZNF385D

Column: NIHMS1554664-supplement-Sup_DataSet_4.xlsx-GO_BD_AB-Unnamed_44
Genes (139): ACOX1, ACOX3, ACTR2, ADCY2, ADNP, ANKRD23, AQP5, ATP2A2, ATP5PB, ATXN3, B4GALT2, BOLL, CCR1, CDC20, CENPF, CLNS1A, CNIH2, COBLL1, CPO, CRH, CXADR, CXCL1, CYP2J2, DALRD3, DBR1, DHX30, DMXL1, DNM3, DNMT3L, ENPP1, ENSA, ETFA, EXT2, FBXO31, FCER1G, FERMT2, FGF14, FKBP14, FZD3, GAB1, GNA13, GNB5, GOSR1, GP6, GPI, GPX4, GRIA4, GSC, H2AZ1, HARS1, HBEGF, HDAC4, HIF1A, HNRNPU, ID2, IFIH1, INPP5E, IRGM, IVD, JAK2, KARS1, KAT2B, KHK, KIF21B, KLHL38, LAMB2, LAT2, LDLRAP1, LIMK2, LMAN2L, LRP6, LRRC4B, LSM3, MARK1, MC3R, MEF2A, MELK, MGLL, MITD1, MT3, MYL5, NEO1, NF1, NFE2, NFKB2, NGEF, NOS1, NOTCH3, NTRK3, PARP1, PAX5, PEX14, PHKB, PIN1, PMM1, POLE2, POLR2D, POLR3C, PPIF, PPP2CA, PPP3CB, PRKACA, PTK6, PTPN11, PTPRS, RAD23B, REM1, RNF40, RPA1, RPS3, SACK1D, SDF2L1, SEC13, SERPINB9, SHANK2, SHANK3, SIRT2, SKIC8, SLC11A2, SLC15A1, SLC18A2, SLC26A9, SNX5, SPRED1, SPRY2, SRP9, STX2, SURF1, TBC1D2, TCL1A, TNC, TOPORS, TRIM9, WBP11, WNK4, XRCC5, ZBTB7B, ZMYND8, ZNF385A

Column: NIHMS1554664-supplement-Sup_DataSet_4.xlsx-GO_BD_AB-Unnamed_45
Genes (134): ABCG1, ABL1, ACTA2, ADD2, ARHGEF2, ATP1A1, BEST4, BLM, BMAL1, CALM2, CBLN1, CCAR2, CCL7, CDK5, CDK5RAP1, CINP, CLASP1, CNIH1, CNTN4, CYP1A2, DEFA4, DIS3L2, DLAT, DMRTC2, DNAJB9, DNM2, DRD2, EDN1, EML1, ERRFI1, FARSA, FGF10, FGF6, FMO5, GGT6, GJB2, GNA11, GNAS, GOLGA5, GPAA1, GREM1, GRIK5, GRM1, HACD3, HJURP, HM13, HSPB1, IDE, IFT52, IGF1R, KATNAL1, KBTBD11, KCNJ10, KIF17, KMT2A, KRT19, LARS1, LBX1, LCK, LCP1, MAPK6, MED17, MEF2A, MLANA, MTMR2, MYBPHL, MYOD1, NEFM, NME1, NPPA, NQO2, NRBP1, NTSR1, PARP1, PEX19, PLCH2, POFUT1, PPIH, PPP1R1B, PPP1R9A, PRKAR2A, PRKCA, PRKCB, PRKCQ, PTH, PTPN4, PURB, QARS1, RAB1B, RAB34, RAB35, RACGAP1, RAP1A, RBM26, RCOR1, RHO, RHOA, RIMS3, SEMA7A, SFTPC, SKA1, SLC26A9, SLC4A11, SLC8A3, SMAD3, SMAD4, SMG7, SNCA, SNX13, SPON2, SPPL3, SPTLC1, SSH1, STAG1, STUB1, STXBP3, SYDE2, TEAD2, TGFA, TGFB1, THBS4, TJP1, TLR3, TP53INP2, TP73, TPX2, TRIP4, TRRAP, UGT2B28, VIL1, VPS35, VSTM5, ZFYVE26, ZPBP2

Column: NIHMS1554664-supplement-Sup_DataSet_4.xlsx-GO_BD_AB-Unnamed_46
Genes (131): ACSL6, ADGRL3, ADNP, AKR1B1, ANAPC2, ANKRD1, AQP3, ARFGEF1, ARHGAP10, ASB1, ASH1L, B2M, BAG5, BOD1, CDC42, CDK9, CELF1, CITED4, CNOT9, CRHBP, CSNK2A2, CXCL10, CXCL2, CYP1B1, DALRD3, DEGS1, DMRTA2, DNAJB1, DNM1L, EEF1A2, ELOB, ELP3, ENO1, ENY2, EPHA3, F11, FAM161A, FBXO31, FGF2, FIG4, FSCN1, GCDH, GET4, GFRA3, GINS1, GOLGA4, GRIA1, GSTM4, H1-7, HMMR, IL26, IST1, KCNA10, KCNN4, KLHL28, KMT2D, LDB1, LDLR, LDLRAP1, LSS, MAN2B1, MAP9, MAPKAPK2, MCTP1, MEF2C, MEGF8, MMACHC, MUL1, MYB, MYBPC2, MYH3, NARS1, NFKB1, NPRL2, NRP1, NRP2, P2RX7, PALM, PARP2, PDE6C, PDPR, PHKG2, PIAS4, PIEZO1, PITX1, PIWIL1, PKD2, PLA2G10, PLCB3, PLK1, PPP2CA, PRDM16, PRDX1, PRIM1, PRPF8, PTHLH, RAB38, RAB39A, RAC1, RHOA, RP1, RPL8, RPN2, SAMHD1, SCAMP3, SEC23A, SHH, SIRT4, SLC17A8, SLC32A1, SLC8A2, SNRNP200, SOCS3, SRI, STMN1, STX1A, SYT9, TAOK1, TARS3, TBC1D9, TBL2, TDRD9, THRA, TMEM65, TRPM3, UBE2Q1, UQCRB, VAMP4, WAC, ZMAT4, ZNF326

Column: NIHMS1554664-supplement-Sup_DataSet_4.xlsx-GO_BD_AB-Unnamed_47
Genes (130): ABHD17B, ACACB, ACAP1, ACTB, ACTN2, ADD1, ADD2, ARID5A, ARIH2, ATP6V0A4, B4GALT5, BANK1, CAMK2A, CCNB1, CD84, CDH15, CDH16, CHMP4B, CHP1, CISH, COX6A2, CREB1, CREB3, CRYAB, CST3, CYP2C9, DDX23, DDX46, DHDH, DLST, DLX1, DUSP6, EDF1, ESR1, ETF1, EXOC1, FANCA, FARSA, FBXW11, FDPS, FGD2, FKBP1A, FKBP1B, FPR2, FZD5, GCNT2, GHDC, GNRH1, GPATCH2, GRAP2, GRB10, GSTA4, HDGFL3, HIP1R, HMGA2, HOMER1, HSP90AB1, HTR1A, HTR5A, IARS1, IGFBP3, IPMK, JAM3, KCNH1, KCTD2, KIF14, LIMD1, LMO3, MAP2K1, MCHR1, MEF2C, MICAL2, MIS18A, MTF2, MYO9B, NCAM1, NEFM, NTSR1, P2RX7, PCARE, PEX2, PGR, PLCG2, PLEKHB2, PLK1, PRKCB, PRKCD, PRKCZ, RAB17, RELA, REST, RGS4, RIGI, RIMS4, RNF40, ROCK1, RORA, RPS6KA2, SALL1, SATB2, SEC22A, SIRT1, SLC17A7, SLC23A2, SLC25A18, SLC9A9, SNX10, SOD3, SOX9, SPTB, SRD5A1, STAT3, STMN2, STX12, STX5, SYT10, TAF12, TAF3, TCF3, TDG, TIMM10, TLN1, TMEM230, TOP1, TUT4, TWF2, UVSSA, VCAM1, YIF1A, ZAP70

Column: NIHMS1554664-supplement-Sup_DataSet_4.xlsx-GO_BD_AB-Unnamed_48
Genes (129): ABAT, AGL, AKR1B1, ARFGEF2, ASCL1, BAG1, BGLAP, BMERB1, BRD7, CAMSAP2, CANT1, CANX, CAPZB, CCDC66, CCL11, CDC42, CHP1, CNIH2, CNIH3, CNTN5, CNTROB, COBL, CPEB3, CRMP1, CRTC1, CSAD, CTNNB1, DAB2, DLG1, DNAJB2, DNAJC5, DNALI1, DNM1, DNMT3A, ECHDC1, EPB41L1, FADS1, FBXO24, FGF10, FGFR3, GALR3, GBP1, GDF15, GOSR2, GPI, GSTA3, HBEGF, HP1BP3, HSP90AB1, HTR6, IL12RB2, INPP1, IST1, ITGAV, JAK2, KBTBD3, KCNIP2, KDM1B, KIDINS220, KMT2D, LLGL2, LPO, MAP2K1, MARS2, MFHAS1, MTIF3, MTO1, MTOR, MYL2, MYO18A, NAV3, NOTCH1, NOX4, NR1H2, OGDH, P2RX7, PAIP2, PCF11, PDE1B, PDHA2, PEF1, PF4, PML, PMVK, PNRC1, POLI, PPA1, PPARGC1A, PPP3CB, PRG3, PRKCZ, PTGES2, RAB18, RAB29, RAB8B, RANBP1, RCOR1, REST, RGS4, RIOK3, RNASEL, RPGRIP1L, RPH3A, SART1, SCFD1, SF3A2, SIRT6, SLA2, SLC25A21, SLC32A1, SLC8B1, SMYD2, STK16, STX2, SYNDIG1, TCP1, TENT2, TIAM1, TNIP3, TNKS, TNN, TPD52, TRIB2, TRIP13, USP22, VAMP8, ZMAT2, ZMYM4, ZNF622

Column: NIHMS1554664-supplement-Sup_DataSet_4.xlsx-GO_BD_AB-Unnamed_49
Genes (126): ABAT, AKAP9, AKT2, AMPH, APOA4, AQP2, BAX, BIN1, C9orf72, CALU, CAMK1, CAV1, CCL19, CCNH, CCS, CCSER2, CDK5, CDK5R1, CDK5RAP3, CFL1, CHRM3, CHRNB2, CLN3, CLP1, CNGA3, CRAT, CRX, CTSZ, CYP1A1, DBH, DBR1, DDX5, DGKD, DHODH, DOCK5, DRD2, EEF2, EPHA8, ERP29, FBXW4, FDXACB1, FGF1, FXYD5, GATAD2A, GCK, GLI3, GSTA5, GYG1, HPSE, ITGB1BP1, JAK2, KAT2B, KLC1, KLHL25, LRIF1, LYPD6B, MAPK8IP1, MARK2, MICAL1, MTCL2, NAALAD2, NAV3, NDE1, NEK6, NEURL1, NFX1, NKX6-2, NOLC1, NOS1, NTRK3, NTSR1, NUMBL, OLFM4, OPRK1, PABPC4, PACS1, PICALM, PRKACA, PRKN, PSMB2, PTH, PTK2B, PTPN23, RASSF1, RBBP8, RNF111, SEC22A, SEPTIN3, SERPINA1, SERPINA12, SETD1A, SETD7, SHBG, SLC6A1, SLIT3, SMARCA4, SNRPD2, SNRPE, SPHK1, SPIRE2, SPTB, STAT3, STK11, STX12, SUCLG1, SYNDIG1, TARS3, TBC1D10A, TBC1D30, TCF3, TGFA, THRAP3, TLR3, TMEM135, TP53, TPM1, TUBA1B, TWIST1, UBE2R2, UQCRB, USH1G, VAMP5, WAC, WNT11, WTAP, YWHAZ

Column: NIHMS1554664-supplement-Sup_DataSet_4.xlsx-GO_BD_AB-Unnamed_50
Genes (129): ADD1, AK1, ALDOA, AOX1, APC, APOH, ATP2A2, B3GAT3, BEST1, CABIN1, CALM1, CAMSAP3, CCK, CCL2, CD36, CDH2, CDKN2C, CERKL, CHRNB2, CLASP1, CNTNAP1, COPG1, COX6A2, CREB3L1, CRMP1, CYP1A2, DEFB104A, DMRTA2, DNAJC1, DUSP1, EEF1A2, EFNA5, ENC1, ERLIN1, EXOC5, FABP9, FBXL15, FOXO1, FXYD5, GABRA6, GFRA1, GOT2, GRIN2C, GSK3A, GSTK1, GSTP1, GTPBP1, HACD3, HASPIN, HAT1, HNRNPA2B1, HSF4, HYAL2, IARS1, INPP5B, INPP5D, INPPL1, INVS, JUP, KIF2A, KIF3B, KLHL33, KSR1, LGI1, LUC7L2, MACF1, MAEA, MAP6D1, MAS1, MCAT, MEGF8, MOV10L1, MVD, MYH1, MYH3, MYH7B, NBN, NDST3, NEUROD4, NIBAN2, NLE1, NOCT, NOD2, NOX4, NSD3, P2RX1, PARN, PDGFRB, PEX11A, POLG2, POU4F1, PPM1F, PRDM1, PRPF39, PTPRS, RAN, RBM4, RFWD3, RNF11, SEM1, SH3BP1, SIRT1, SLC12A5, SLC38A7, SLC4A5, SLC9A1, SNRPB2, SNX33, SPEG, SREBF1, STX16, STX4, SYNJ1, TAF10, TENM2, TET2, TFAP2C, TIGAR, TIMELESS, TMED3, TNFSF18, TNNC1, TOP2B, TSHZ3, UCN, VAMP4, WDR7, YWHAB, YWHAH

Column: NIHMS1554664-supplement-Sup_DataSet_4.xlsx-GO_BD_AB-Unnamed_51
Genes (125): A1CF, AARSD1, ABCD2, ABL1, ACTN2, AGAP2, ANTXR1, APOB, ARHGEF10L, ASIP, ATP6V1G3, ATP8A1, ATXN1, B2M, BARHL1, BAX, BRAT1, CDK5, CDK6, CDKN2AIP, CHEK2, CHRNE, CLASP1, COPB1, CPLX3, CRTC1, CRYAB, CUL2, CXCL9, DCP1B, DEFB104B, DEPDC5, DGAT2, DNAJB5, DNM3, EDN1, EGR2, EHD4, ELANE, EP300, EPHA2, ETFA, FADD, FASN, FBXO31, FERMT2, FES, FEZF2, FGF10, FGF22, FOS, FTO, FXN, FZD3, GABRB1, GLI2, GLRA1, GNAS, GSTM2, HSPH1, IREB2, JUP, KCNC1, KCNJ4, KCNK6, KLHDC8B, LEO1, LMO4, MAFG, MARS2, MAST4, MCM4, MCOLN1, MGST3, MIS18BP1, MLIP, MPP2, MYH3, MYO15A, NAPB, NFATC3, NSF, NWD1, OPTN, OTOA, PDGFB, PHKG1, PPM1F, PPP1R1C, PREX1, PRKD1, PRKN, PRNP, PSMG2, PTH1R, PTK6, RAB36, RAMP2, RAPGEF3, RCOR1, RPL13, RTN4, RUNDC3A, SBDS, SERPINF1, SKI, SLC18A3, SNX18, SOCS5, SPTBN1, STX12, SUV39H2, TAOK2, TDRKH, TM6SF2, TMEM214, TMEM33, TRIM37, TRPV1, TUBE1, TYR, TYRO3, UNC13D, XDH, ZPR1

Column: NIHMS1554664-supplement-Sup_DataSet_4.xlsx-GO_BD_AB-Unnamed_52
Genes (125): ADCY2, ADD2, AKAP6, ANO6, AP1G1, ARFGEF2, ARNT, ATXN1, AUTS2, BCL3, BMF, BMP4, BNIP2, BRD1, CACNA1B, CAV3, CBX5, CDH17, CDK5RAP3, COBL, CPSF7, CRTC1, DES, DLX5, DNAJA4, DUS3L, DUSP4, EIF2B3, EIF4E, ELOVL6, FDXACB1, FEN1, FEZF1, FHL2, FOXH1, FRMPD2, GALK1, GAP43, GCK, GLI1, GLI2, GNA11, GNAT3, GPX1, GRIK3, H1-8, H3-3B, H3C13, HCN2, HECTD3, HM13, HOMER2, HSCB, HSPA2, IFNB1, IGFBP5, IRAG2, KBTBD12, KIF3A, LGALS9, LIN28A, LTK, MARK2, MED31, MGST2, MLH1, MTMR3, MYH11, MYH7, NDUFS2, NNT, NR2E1, NRG1, NTN4, NUP153, NUP62, ORMDL3, OSBPL6, P2RX7, PGM1, PGM2L1, PID1, PIP5K1A, PLAAT3, PLCD3, PPIB, PPP1R9B, PPP2R1A, PRKCSH, PRKD1, PRPF40A, PSMA1, PTPRO, RAMP1, RAPGEF4, RASAL2, RASL10A, RBM11, RNF34, SBF1, SERPINA1, SFRP2, SH3GLB1, SLC22A6, SLC9A8, SLIT1, SPRY2, SPTAN1, SRI, SRR, STAU1, STX1B, SYNDIG1, TARS2, TCF7L2, TCP1, TFAP4, TLR4, TRIM24, VCP, VMA12, WDR62, WFS1, YWHAE, ZFAND2B

Column: NIHMS1554664-supplement-Sup_DataSet_4.xlsx-GO_BD_AB-Unnamed_53
Genes (124): ACAP3, ACTN4, ARMS2, BRAF, CAMKK2, CANX, CBARP, CCL13, CD63, CDK10, CELSR1, CEP290, CHAD, CHRM3, COBL, COX7A1, CRMP1, DAG1, DENND1B, DHCR7, DLG2, DPY30, EHMT1, EPB41L2, EPHX1, EXOSC10, EZH2, FLRT3, FMC1-LUC7L2, FZD3, GALK1, GPER1, GSTA1, H2AC21, HCK, HSPA8, HSPH1, HTR4, IDH3A, IGF2, INPP5J, INS, ISL2, JAK2, JPH4, KIF4B, KLHL17, KLHL22, KSR1, LLGL1, LLGL2, LRP8, LRRN4, LYPD5, LYZ, MAF1, MALT1, MAPK8IP1, MPP2, MTMR3, MYLK3, NASP, NMRK2, NSMCE2, OGDH, P2RX3, P2RX7, PAFAH1B3, PAN3, PARK7, PAX2, POLG2, POU4F3, PPOX, PPP2R5E, PRDM14, PRKAR1A, PSD2, PTAFR, PTCD3, PTPN23, PXMP2, RAB17, RAPH1, RASD2, RBM4, RBP4, RCVRN, RNF4, RORA, SCN4B, SEC22A, SEMA3A, SGSM3, SHTN1, SLC1A3, SLC25A17, SLC26A6, SLC2A1, SLC5A1, SLC9A1, SNRNP200, SNW1, SPAG5, SPCS3, SREK1, SRF, SSBP1, STX4, SYT5, TGFBR2, TMED10, TNFAIP1, TNS1, TPST2, TRIAP1, TRPA1, TRPM7, TRPV4, VKORC1L1, VPS9D1, XRN1, YEATS4, YWHAH

Column: NIHMS1554664-supplement-Sup_DataSet_4.xlsx-GO_BD_AB-Unnamed_54
Genes (120): AARSD1, ABI1, ACAD8, ACTN2, ADORA2A, ADRM1, AKR7A3, ANP32B, ARHGAP15, ARV1, ATP6V0D1, BANP, BCL2L1, BMP4, BRAF, CARHSP1, CCAR2, CD14, CDH7, CDKN3, CEACAM1, CERK, CFHR2, CHMP4B, CNIH2, CUX2, DAG1, DAPK1, DCTN4, DCUN1D4, DECR1, DEPDC5, DLG4, DNAJC4, EEF1G, EEFSEC, ESR1, EZH2, EZR, F3, FEV, FGD2, FLRT1, FLT3LG, FOXP2, GABRA4, GCNT3, GLI3, GPNMB, GRIK2, HRC, ICAM1, IMPDH2, INPPL1, IRS1, ITSN2, KDELR3, KEAP1, KIFAP3, KLHL27, LY6K, MAP1B, MAPT, MCOLN1, MIEF1, MYL12B, MYOCD, NCOR2, NDE1, NDUFA10, NECTIN3, NOTCH1, NR1I2, NSF, ORM2, PDCD10, PPARGC1A, PPP4R1, PYGO2, RANBP3L, RANGAP1, RAP2A, RASGRP1, RNF111, RPA3, RPL38, RXFP2, S100A14, SAXO6, SBNO2, SDHAF2, SEMA3C, SERP1, SERPIND1, SLC19A1, SLC25A11, SLC5A4, SMYD3, STK39, STMN2, SYT17, TBC1D15, TDRKH, TEP1, TIMM8B, TOP2B, TRAF4, TREM2, TRMT10A, TRPV4, TYMS, UFD1, UNC13A, UNC5A, VMA12, VRK1, WNT8B, WRAP53, YKT6, YWHAE

Column: NIHMS1554664-supplement-Sup_DataSet_4.xlsx-GO_BD_AB-Unnamed_55
Genes (116): ACOXL, ADORA2A, AGRP, AHSA1, AMHR2, AP3B2, APOE, ASS1, AZU1, BMPR1A, CACNA1C, CACNA1I, CAPZB, CASQ2, CCND1, CD53, CDC34, CELF3, CHMP1A, CITED2, CLASP1, CLTB, CPE, CRTC1, CSK, CTR9, CXCL17, DDX46, DIAPH1, DNAI1, DSTYK, ECT2, EDN1, EIF2AK4, ENO1, EPB41L3, FAR1, FGF23, FGF4, FH, FMNL2, GAPDH, GGA3, GLI3, GSDMD, HAAO, IFT27, IHH, IRAK3, ITGA4, JADE1, KCNA1, KLHL2, KLHL9, KNL1, LY6E, MAP2K7, MAP3K20, MEF2C, MOV10, MTOR, NCEH1, NEURL1, NKX6-2, ORM1, P2RX6, PARP16, PDHB, PGM1, PGM2, PIN1, PLD4, PPARGC1A, PPM1A, PSME3, RAC1, RASGRF2, RELA, RGS11, RNASEH2C, RPS6KA5, SART1, SCRIB, SH3RF2, SKI, SLC2A5, SLCO4C1, SMARCD1, SMURF1, SNAP25, SNTG1, SORBS1, SORT1, SP1, SPAG5, SPOUT1, STK17B, STMN3, STN1, STX16, TBC1D10C, TBX15, TCIRG1, TP53, TRIB2, TRIM9, TXNRD1, UNK, USP7, WDR82, WFS1, XBP1, ZC3H12D, ZFYVE21, ZMAT3, ZNF219

Column: NIHMS1554664-supplement-Sup_DataSet_4.xlsx-GO_BD_AB-Unnamed_56
Genes (114): ABCG8, ACKR4, AKAP6, ALPL, AQP1, ARHGEF10L, ATP5F1B, BOC, BRDT, BRMS1L, C1QL1, C1QTNF4, CAMSAP3, CAPN3, CDC14A, CDC25B, CDK5RAP3, CEACAM6, CEBPE, CHRND, CIART, CNIH1, CNOT8, COL1A2, CPT1A, DRC9, DYNC1LI2, EGF, EHMT1, EIF5A, FBXO7, FBXW7, FCGR2B, FES, FGFR1, FGFR2, FIS1, FOXP1, FYB1, GABRB3, GFAP, GLRB, GNB1, GRHL2, HAO1, HMGB1, HP, HPN, IKBKB, IRGM, ITGB1BP1, KCNK10, KCTD9, KIF20A, LHX2, LIF, MAPK1, MATN2, MTOR, MYO3A, MYO7A, NDUFAF2, NEURL1, NF2, NIN, NKX6-1, NSD1, PACRG, PLD1, PLOD1, PPIP5K1, PPP1R9A, PPP2R2B, PRKRIP1, PTPN22, PTPRJ, RAB11A, RAP1GAP, RAP2B, RASD2, RIN3, RPL4, RPP30, SAMD4B, SCAF8, SEC24C, SIRT1, SLC26A8, SLC29A2, SMC3, SPTBN1, SREBF2, SRRM1, STAR, SYT11, TBCD, TENM4, TET3, TF, TFF1, TH, TMEM175, TOGARAM1, TP73, TRIM32, TUBA1B, TUBE1, U2AF1, UBQLN1, UGP2, UNC13A, UQCRH, XDH, YWHAQ

Column: NIHMS1554664-supplement-Sup_DataSet_4.xlsx-GO_BD_AB-Unnamed_57
Genes (112): ABL1, ACOT8, ACOX1, ADAR, AKAP6, ALKBH2, ALPP, ARHGAP5, ARHGEF1, ARL2, ARRB1, BAX, BNIP3, BTBD18, CAV3, CEACAM1, CENPO, CFAP410, CHGA, CHRNA10, COBL, COL16A1, COMT, CRH, CRYAB, CSGALNACT2, DCLK1, DHX36, ECPAS, EDNRB, EIF4ENIF1, EIF5, ENKD1, ERAL1, FAF2, FECH, FGF12, FKBP1B, GAPDH, GAS6, GIGYF2, GSTO1, HMOX1, HPS4, HTR3A, IL18RAP, IMMT, INPP5D, ITGA8, KCNA7, KCNJ1, KIF22, KMT2D, LHX6, LILRB2, LRRC4, LYN, MAP3K1, MAPKAPK3, MEN1, MORC3, MYBPC2, MYO1D, MZF1, NME2, OGG1, OXTR, PAK1, PDGFRA, PEX26, PIBF1, PLXNA2, PPARGC1A, PPP1R1B, PTGS2, PTTG1IP, RAP1GAP, RASAL3, RASGRP1, RBPMS, RECQL5, RPL28, RPRD1B, RTN4, SHTN1, SLC10A1, SLC6A4, SMAD3, SOD1, SPG11, SPPL3, SPTBN5, SUPT4H1, SYT4, SYTL2, TBX6, TEK, TLX3, TNRC6C, TOM1L1, TRPT1, TWF2, UBE4A, UQCRQ, USP33, USP6, VTI1B, WDR62, WHRN, ZBTB7B, ZDHHC13, ZMYND8

Column: NIHMS1554664-supplement-Sup_DataSet_4.xlsx-GO_BD_AB-Unnamed_58
Genes (111): ABHD17A, ABLIM1, ADCY9, ADD1, APOE, ARFGAP1, ARFGEF2, ARHGAP5, ARHGEF1, ARL4C, B3GNT2, BLK, BLOC1S6, CCDC88A, CCL19, CDKN2D, CHGA, CHRM1, COX6C, COX8A, CPSF4, CTNNB1, CTTN, CXCL12, DECR2, DLG1, DLG4, DNM2, DYNC1I2, EDN1, ELP3, ERBB4, ETV5, FGF9, FOLR2, FSD1, GABRA2, GFAP, GGH, GJC1, GLYAT, GNB3, GPX7, H3C13, HCRTR2, HSPD1, IGF2BP2, ITGB1, JAK2, KCNH5, KCTD10, KLHL41, KMT5A, LARP4, LIPE, LSM1, MAPK3, MBD3L5, MCFD2, MMD, MYOT, NAPG, NECTIN1, NFATC4, NOS3, NOX4, NRG1, NTSR1, OR5T1, PATZ1, PDE1A, PDGFB, PIWIL2, PLPP1, PPP1R15B, PPP1R16B, PPP1R9B, PRMT7, PSMB7, PTAFR, PURA, RAB1A, RAP1GAP, RAPGEF3, RIMS1, RNASEL, RPS3, RPTOR, SHH, SIRT1, SLC26A7, SLC27A5, SLC67A1, SLC8A3, SNAP25, SPTBN4, SQSTM1, STMND1, SYCP3, SYT5, TET2, THBS4, TNFAIP1, TNFSF11, TNR, TPI1, TSEN2, TSPO, TUSC2, TYK2, YKT6

Column: NIHMS1554664-supplement-Sup_DataSet_4.xlsx-GO_BD_AB-Unnamed_59
Genes (107): ABAT, ABL1, ACSL1, ADD1, ADRA2A, AICDA, AP2A1, APOE, AURKA, AVP, AXIN1, BBC3, BMPR1A, CALM2, CDKN1B, CHL1, CHRNA3, COL3A1, COX11, COX5A, CTCF, CWC22, DGKQ, DIPK2A, DND1, DNM2, DPEP2, ENO2, EXOSC6, FBXW7, FGF20, FGF8, GAN, GBX1, GCKR, GP1BA, GRIA1, GSK3B, HAS2, HTR1E, HYOU1, IAPP, IGHMBP2, IL2, INPP5K, ITGB1, JAK3, KCNA1, KDM1B, KIF21B, KIF25, LHCGR, LONP2, LPIN2, LRP5, MAP2K5, MLH1, MMP14, MPP2, MTMR3, MUC1, MYD88, MYH9, MYO9B, NAPA, NDC80, NKAIN4, P2RY1, PALM, PARK7, PCM1, PINK1, POU4F1, PREB, PSMC2, PYROXD1, RAB3GAP1, RANBP6, RARA, RHOA, RPS27, SDCBP, SEC11A, SETMAR, SIX4, SLA2, SLC8A1, SMARCC2, SNAP25, SPTBN1, SQSTM1, SRP54, STC2, STMN1, STX11, SYT5, TACSTD2, TBC1D5, TBX21, TDRD9, TPI1, TRIP11, TSPAN2, USP33, WNT11, YTHDF3, ZMYM6

Column: NIHMS1554664-supplement-Sup_DataSet_4.xlsx-GO_BD_AB-Unnamed_60
Genes (106): ACTN2, ACTR1A, AFG3L2, AXIN2, AZGP1, CACNA1D, CAD, CALM3, CAND1, CBFB, CBR3, CD79A, CD80, CDC14A, CDC14B, CEP192, CEP85, CHMP4B, CHRNA1, COPG1, COX7B2, CTNNA3, CYTH1, DLG4, DRD3, DYNC1H1, EDC3, EGF, EIF2S1, EIF4EBP1, EML2, ENO2, ENPP1, EP300, EPHB2, FA2H, FAHD1, FGFR1, FZD7, GABRR2, GCHFR, GPS2, GRM5, HIF1A, HSP90AA1, HSPE1, INSR, ITGB3BP, KAT2A, KIF17, KIF9, KIT, L3MBTL1, LDB3, LDHD, LRRC4C, MAPK1, MISP, NAV1, NFATC2, NME5, NPRL3, OPRD1, OR13F1, P2RY6, PCK2, PDZD8, PITX3, PPIG, PPP4R2, PRKCD, PROCR, PSCA, PSEN1, RAB3A, RBPJ, RBSN, RGS4, RNF8, SACS, SEC23A, SETD6, SMC6, SNTA1, SNX5, SPAG5, STAC, STK11, STPG4, STRN, STXBP1, SUCLA2, TIRAP, TLR1, TP73, TRIP6, TRPV4, TSPO, TUBG1, TXK, USP7, WFS1, WNT11, ZC3H12A, ZNF274, ZPR1

Column: NIHMS1554664-supplement-Sup_DataSet_4.xlsx-GO_BD_AB-Unnamed_61
Genes (106): ADD1, ANK3, ANP32E, APOA1, APOBEC3G, ARL3, ATP6V1D, BAG4, CAMSAP3, CD40, CDH9, CDK20, CHRNB4, CNN3, COPB2, CPPED1, CPSF4, CRTC1, CST4, CTH, CUL9, CYP3A7, DECR1, DHTKD1, DNAJC5, DNM2, DRD5, DUS2, DYNLRB1, EDEM3, EDN1, EHMT1, EP300, EPHB2, EZH1, FGFR1, GHRL, GJB2, GMFG, GRIK5, HIPK1, IGF1R, IGSF9B, IL12RB2, IRAK3, KCNJ6, KRAS, LDLRAD4, LEP, LRRC39, LSM6, LY6D, MAML1, MDM2, MEF2C, MGRN1, MGST2, MITF, MYO1C, MYO5A, NALCN, NANOS2, NDEL1, NEURL1, NFKB2, NHSL1, NODAL, NR2E1, NUP98, PFKFB4, PHC1, PIBF1, PICK1, PIK3CA, PML, PPARD, PPARGC1A, PPP1R35, PPP1R3B, PPP1R9B, PRDX1, PSMB6, PTEN, PTF1A, PXN, RAB1A, RAN, RORA, RPS17, RYR1, SALL1, SCN5A, SLC40A1, SNAP25, STX17, STXBP1, TBC1D14, THOC7, TMED2, TSC2, TUBB1, TWF1, UQCRH, XBP1, YY1, ZNF385C

Column: NIHMS1554664-supplement-Sup_DataSet_4.xlsx-GO_BD_AB-Unnamed_62
Genes (106): ACOX2, ACTR1A, ADORA1, AKAP6, AKR7A3, APOBEC3D, B3GNT4, BET1, BIRC2, BLM, BMP10, BPNT2, CAMSAP2, CAV1, CEBPE, CENPC, CHRNA5, CRK, CXCL2, DAPK1, DGUOK, DNAJA3, DUSP26, EIF4A1, EPS8, EYA1, F10, F11R, FANCA, FBXO6, FOLH1, GFRA2, GHRL, GLI1, GNAO1, GNB1, GPX2, GRM6, GSK3B, GSX1, HDAC2, HNF4A, HSPA9, HTR2A, IGF1R, IL4R, ISL2, KAT8, KCNB1, KIF14, KLC1, KMT2A, LRP2, LRRC4B, MAEA, MAPK14, MEIS2, MTG2, MYH9, NEDD4, NFAT5, NFATC4, NUDT4, OBSL1, P2RX3, PCDH9, PDS5B, POLR2H, PPP1R9B, PRDX6, PSMA5, PSMC3, RABL2B, RAC1, RGS4, RNASEL, RNF207, RNF8, RPL28, SEC24B, SETD2, SGSM2, SHMT2, SLC22A6, SLC32A1, SLC38A7, SLC9A1, SNX3, SPPL2C, SPTLC2, STK31, STXBP4, SYT4, SYTL2, TBC1D14, TCF7, TGFB1I1, TOPBP1, TP53, TSPO, TWF2, USP33, VPS4A, YY1, ZBTB20, ZEB2

Column: NIHMS1554664-supplement-Sup_DataSet_4.xlsx-GO_BD_AB-Unnamed_63
Genes (105): ABHD2, ACP5, ADAM17, ADCYAP1R1, ADGRB3, ALDH5A1, AMFR, APOA2, ATOH1, B3GNT8, BACH2, BPNT2, CALM3, CAMSAP2, CAPZB, CARD9, CCR7, CDK2AP1, CHMP2B, CHRNB1, CLTC, CNN3, CNR1, COX8A, CSF2RB, CYLD, DAAM1, DHX9, DUS1L, EEF1A2, EPHB2, ERBB2, FAF2, FEV, FGFR1, FOS, GABRG2, GIGYF2, GNAS, HENMT1, HIF1A, HOMER2, HTT, IP6K1, ITGA6, ITGB3, KCNA1, KCNE4, KCNJ11, LRP6, MACF1, MAP2K1, MEF2C, MEN1, MFN2, MTMR9, MYBL2, MYL9, MYO15A, NFATC4, NKX2-1, NRG1, NRP2, PATL1, PIK3CG, PPP1R1B, PPP1R9B, PPP4R2, PRKAG3, PRKCB, PRMT8, PSEN1, RAB3B, RNF40, RPS26, S100A12, SCAMP2, SDC4, SEMA5B, SENP2, SEPHS1, SETD3, SHH, SHPRH, SLC1A1, SLC6A2, SMARCD3, SNAP25, SRF, STK39, STX4, SYT11, TADA1, TBC1D17, TENT2, TNFAIP3, TP53, TRPV1, TYRO3, UQCR10, UQCRC2, VAMP1, WDR5, YWHAE, ZDHHC17

Column: NIHMS1554664-supplement-Sup_DataSet_4.xlsx-GO_BD_AB-Unnamed_64
Genes (103): AGT, AMPD2, ARFRP1, ARSB, ATP2B1, BLM, CASQ2, CCNT2, CD40, CDH13, CENPU, CHRNB2, CMBL, CNR1, CORO1A, CPEB1, CSNK1G1, CTH, CTSG, DAB2IP, DEK, DNM1L, ECH1, EEF1A2, EFNA1, EPM2AIP1, ERBB2, ETFDH, EYA1, FBXL4, FERMT1, FGF20, GLDC, GPER1, GRM6, GSK3B, GSTP1, HIP1, HNF4A, HNRNPK, HOMER1, IFIT5, IHH, INPP5K, ITCH, JPH1, KAT2B, KCNA7, KIF2B, KRAS, LDB1, LRRK2, MAP2, MAPRE3, MCM9, MTMR9, MTOR, MYB, MYH7, MYL12A, NARF, NCK1, NDC80, NDEL1, NDUFS7, NELFA, OGDHL, OLIG3, OPALIN, OR10H3, P2RX7, PIM1, PKD2L1, PLCB1, POLR2G, PPARGC1A, PRKAR2A, PRKCD, PSMA8, PTPN22, RAB11A, RASAL1, RASAL3, RELCH, SCYL1, SEH1L, SGIP1, SLC18A3, SLC1A2, SLC26A6, SLC8A2, SMAD1, STX1A, SYT11, SYT16, SYTL1, SYVN1, TBX15, TERT, TFF1, TGFB2, TUBA4A, TYW5

Column: NIHMS1554664-supplement-Sup_DataSet_4.xlsx-GO_BD_AB-Unnamed_65
Genes (103): ACTR5, AGT, AHNAK, AKT2, AP2A1, AQP5, ASAP3, ATF6, ATP5PB, B3GNT3, BDKRB1, CALM3, CAMSAP2, CAPN10, CDC14B, CDK12, CENPH, CHMP4B, COL19A1, COX5A, CPEB2, CPNE3, CRK, CRYAB, CSK, CUL9, CYP2C19, DBN1, DDHD2, DGKH, DHFR, DMXL2, DNAJB4, DUSP26, EOMES, EPHA2, FGD5, FOXO3, FRK, GABRG2, GALR2, GATA2, GDF15, GIGYF2, GMNN, GPD1L, GREM1, HDAC2, HNRNPC, INO80, KCNIP2, KIF25, LMTK2, LSM3, MBD1, MDK, MICU1, MTHFR, MTOR, NCALD, NFATC2, NRAP, OR10H2, P2RX5, PCM1, PDIA6, PFKFB4, PHGDH, PLAA, PPP2CB, PSMG3, PTK2, RAB11FIP5, RAPGEF3, RPP14, RTN4, RYR2, SAMHD1, SCYL1, SDHD, SHANK1, SLC17A7, SLC8B1, SMAD2, SMYD3, SNTA1, SOD1, SREBF1, STRN, SYDE1, SYT4, TAOK3, TBR1, TGFB2, TLR9, TP53INP1, TRIM32, UBR5, UCN2, UMOD, WASL, WHRN, XRCC5

Column: NIHMS1554664-supplement-Sup_DataSet_4.xlsx-GO_BD_AB-Unnamed_66
Genes (101): ACAD9, ACSM1, ADSL, AKAP9, AMPD1, ANKRD2, ANKRD27, AQP1, ATP1A1, ATP1B1, ATXN1L, CD14, CDC14A, CEACAM1, CHMP5, CMTM1, CRBN, CTNNB1, CYC1, CYLD, DBN1, DCP2, DGKQ, DGUOK, DLC1, DMPK, DOCK9, DOP1B, EML2, ETFB, EXT1, EZR, FANCL, FXYD1, GRIN3B, GSPT1, GSX2, HSPH1, IFT25, INPP5J, INVS, KCNA1, KIAA0319, KLF5, KNSTRN, LGI1, LIN28A, MAPK3, MTOR, MYBPC2, MYH2, NEUROD1, NKX6-1, NOX4, NPTN, NR4A3, OLA1, OR5T3, PABPN1, PATL2, PIH1D1, PIK3R1, POLR2H, POMC, PSD3, PTGS1, PTP4A1, PTPN22, RAB11A, RAB5A, RAC1, RAD50, RIMS1, RNPS1, SCARB1, SCG3, SDC2, SERPINE2, SFRP2, SHANK2, SMARCA5, SNRNP48, SORBS1, SPN, SPRY2, SREBF2, STAT3, SYTL1, TAOK1, TET3, TGFB1, TGIF1, TIMM50, TLR2, TNN, TNNC2, VAV3, WHRN, YKT6, ZFAND2B, ZPR1

Column: NIHMS1554664-supplement-Sup_DataSet_4.xlsx-GO_BD_AB-Unnamed_67
Genes (101): ABHD17C, ANXA1, APC, APLP1, ARG2, ARHGAP28, ATP6V1B2, AURKA, BLOC1S6, C12orf57, CACYBP, CALM2, CFL1, CHI3L1, CLP1, CNIH4, COX19, CRHBP, CTSH, D2HGDH, DAB2IP, DNM1, DNMT3A, DOT1L, DSP, DUSP19, EIF4EBP3, EPHA4, EPM2A, ESRRB, EXOSC6, GCG, GNAI2, HOXC10, HSP90AA1, INAVA, IRS2, JUN, KAT6B, KIF1C, KIN, LRRC52, LRRD1, LSM1, MACF1, MACROH2A2, MAPK7, MYOM1, N4BP1, NDC80, NFAT5, NFKBIA, NOX4, NPRL3, OR10H5, ORM2, P2RX3, PAX5, PI4KA, PIK3R2, PKHD1, PLCD1, PLPPR2, POU4F3, PPP2CA, PPP3CC, PSMD4, PTK2, RASL12, RBPJ, RNF207, RNF7, RTN4, RYR3, SEPTIN4, SERP1, SIRT1, SLC5A5, SSH1, STRA6, STXBP1, SYT14, TENT2, TGFB1, TIAM1, TLR9, TLX3, TMOD2, TNFRSF8, TP63, TRAF5, TSACC, TSC1, TTBK1, TUBB2B, UGT1A6, UQCR10, WDR12, WHRN, YWHAH, ZW10

Column: NIHMS1554664-supplement-Sup_DataSet_4.xlsx-GO_BD_AB-Unnamed_68
Genes (98): ABL1, ACHE, ACOT7, ADCY3, ADORA2A, AHCTF1, AIFM3, AKAP8, BCL6, CALCA, CAMK2N2, CD40, CDC14B, CDC25A, CDH2, CHRNA9, COPS5, CORO1A, CTCF, DAG1, DIS3L, DNM1L, EEF1A1, EGFR, ERC1, GABRB1, GCDH, GGA1, GMIP, GOLGA4, GRIN2D, GSK3B, HOMER2, HPN, HRH1, HSPH1, IFT57, IGFBP5, IL12RB2, ITGB1, ITK, KCNB1, KIF20B, KLHL18, LPO, MIS18A, MTUS1, MYO5C, MYOD1, NAIP, NCALD, NCAPG2, NHLRC1, NME2, NRCAM, NSMF, OPRD1, ORM1, P2RX1, PANK3, PATL1, PDE1B, PDGFRA, PIEZO1, PIK3CA, PLAT, PPP2R1A, PSMB4, PURA, RAB11A, RBM4B, RFX4, SCAMP3, SEC23IP, SECISBP2L, SHH, SIPA1L3, SLC2A2, SLC31A1, SNAPIN, SORBS1, SOX1, SPRY2, STX11, SYCE1, TAGLN3, TEAD2, TLR4, TNR, TPX2, TXNRD2, UNC13C, USP10, VMA12, WDR5, WNT11, YWHAG, ZC3H12D

Column: NIHMS1554664-supplement-Sup_DataSet_4.xlsx-GO_BD_AB-Unnamed_69
Genes (94): ABHD6, ACTR2, ANAPC2, ANGPT2, AP2A1, ATF6, ATP6V0A4, AURKA, BMF, C1QTNF3, CCDC88A, CHAD, CHAF1B, CHRNA10, CHRNA7, CHRNB3, COTL1, CXXC1, DAPK3, DENR, DLGAP3, DNAJC2, DUS2, DYSF, EGR2, EHD4, ELL, ERLIN2, FABP1, GBF1, GNAT1, GPI, GRPEL2, GSK3B, GSTM4, HCK, HERPUD2, ITPKA, KCNIP3, KDM3B, KLB, KLHL24, KMT2B, MAGI2, MAP1S, MAVS, MIA2, MTHFD1L, MTMR2, MYC, MYO3A, NDUFA12, NDUFAF4, NOS1, NR2E1, NRP1, OLIG1, PASK, PDIA4, PEX5, PIBF1, PIK3R2, PITPNM1, PLCG2, PPP1R36, PPP1R9A, PPP2R1A, PRNP, RBM4, RGS1, RP1, SALL1, SAMD4B, SCD, SIK2, SLC17A7, SLC6A4, SNAP47, SORL1, SOX17, SPRED1, SRD5A1, STK11, TGFB1, THEM4, TLR9, TNNI3, TSC2, TTBK2, TXNRD2, UBR1, WNT8B, XBP1, XPO1
